Paper: PMC9954718
Gene lists read by software from the paper's tables and supplementary files (Rummagene). Names were converted to human gene symbols, whatever the organism studied; row order is not kept.

Column: cancers-15-01275.nxml--Ovarian_CSC_Markers
Caption: cancer. A comprehensive list of ovarian-specific CSC markers and their role is summarized in **Table 2**  Existing markers of ovarian cancer stem cell and their role in disease progressionCD24CD44CD117CD133CD9CD105CD106ALDH1OCT4SOX2NANOGROR1ABCG2ABCC1ABCC4NESTINSCFNOTCH1Bmi-1CXCR4EpCAMSSEA4EPHA1
Genes (18): NOTCH1 NANOG CXCR4 POU5F1 ROR1 CD9 KITLG VCAM1 ABCC1 CD24 EPHA1 ABCC4 SOX2 KIT ALDH1A1 CD44 PROM1 ABCG2
